Paper: PMC12563880
Gene lists read by software from the paper's tables and supplementary files (Rummagene). Names were converted to human gene symbols, whatever the organism studied; row order is not kept.

Column: diagnostics-15-02654.nxml-Table_A2-Immunophenotype
Genes (14): CD200, CD4, CD22, ITGAE, MME, CD34, CD38, CD5, KIT, CD8A, CD7, SDC1, TFRC, FCER2
